Paper: PMC11913557
Gene lists read by software from the paper's tables and supplementary files (Rummagene). Names were converted to human gene symbols, whatever the organism studied; row order is not kept.

Column: 72_EJ24-0346.nxml-Table_2-Unnamed_11
Genes (5): NRAS TERT RB1 TP53 CTNNB1
